Paper: PMC7772804 (part 2 of 7)
Source: Rummagene, which extracts columns of genes from supplementary tables. Genes are given as human symbols even where the study used another organism, and not in the table's order.

Column: mmc2.xlsx-Supplementary_Table1-Eosinophils
Caption: NK cell-depleted hosts revealed the presence of 18 different immune cell clusters (Figure 4A; **Table S1**)  Table S1. List of Cluster Biomarkers, Related to Figure 4
Genes (2004): AAGAB AAMP AASDHPPT ABCA7 ABCB10 ABCC3 ABCD2 ABHD17C ABHD2 ABT1 ABTB2 ACADSB ACAP1 ACBD4 ACOD1 ACOT7 ACOT9 ACP3 ACSL4 ACSS1 ACTA2 ACTB ACTG1 ACTN4 ACTR2 ACTR3 ADA ADAM19 ADAM8 ADAMTS10 ADAT1 ADAT2 ADCK2 ADCY3 ADCY9 ADD1 ADD3 ADGRE1 ADGRG3 ADIPOR1 ADIPOR2 ADK ADNP2 ADORA2A ADPRH ADPRM ADRB2 AEN AFDN AFF1 AFG1L AFTPH AGA AGAP1 AGAP2 AGFG2 AGL AGO4 AGPAT4 AGPAT5 AHR AIFM1 AIP AK8 AKAP8 AKAP8L AKIRIN2 AKNA AKT1 AKT2 AKTIP ALAS1 ALDH16A1 ALKBH2 ALOX15 ALOX5 ALOX5AP AMBRA1 AMFR AMN1 AMPD2 ANGPTL6 ANKHD1 ANKRA2 ANKRD12 ANKRD13A ANKRD13D ANKRD26 ANKRD28 ANKRD33B ANKRD66 ANKS1A ANXA11 ANXA6 AOAH AP1S1 AP1S2 AP1S3 AP3M2 AP3S1 AP5Z1 APBB1 APBB1IP APEX2 APMAP APOBR AQP9 ARAF ARAP1 ARAP3 AREL1 ARF4 ARFGEF1 ARHGAP10 ARHGAP18 ARHGAP22 ARHGAP25 ARHGAP39 ARHGAP9 ARHGDIB ARHGEF1 ARHGEF18 ARHGEF2 ARHGEF25 ARHGEF39 ARID1A ARID2 ARID3A ARL2BP ARL4C ARL5B ARL6IP1 ARL6IP6 ARMC3 ARMCX1 ARPC1A ARPC2 ARPC4 ARPC5 ARPC5L ARRDC3 ARSG ARSK ARV1 ASB1 ASNS ASPA ASXL1 ATAD1 ATAT1 ATE1 ATF1 ATF4 ATF7 ATG10 ATG13 ATG2B ATG3 ATG4A ATL2 ATN1 ATP11B ATP13A3 ATP2A3 ATP6V1E1 ATP6V1F ATXN1 ATXN7L3B AVEN AXIN2 AZIN1 B3GALNT2 B4GALT3 B4GALT5 B4GALT6 B9D2 BAIAP2 BAMBI BANK1 BASP1 BAZ2A BBIP1 BBS9 BCAS2 BCAS3 BCL10 BCL2L2 BCL7B BCL9 BCORL1 BET1L BICD2 BIN3 BIRC2 BIRC3 BLCAP BLM BLMH BLOC1S2 BLOC1S4 BLZF1 BMP2 BMP7 BMPR1A BNIP1 BOP1 BORCS5 BRAF BRCA2 BRD9 BRI3BP BROX BSDC1 BTAF1 BTBD19 BTBD6 BTG1 BTG2 BTG3 BTK BTRC BUD23 C1D C1GALT1 C1QTNF12 C1RL C2CD2L C2CD5 CAAP1 CABLES2 CACNB2 CALHM2 CALM2 CAMK1 CAMK1D CAMKK1 CAMKK2 CAMTA1 CAMTA2 CAPN1 CAPZB CARD11 CARNS1 CASC3 CASP3 CASP7 CASS4 CASZ1 CAT CATIP CAV1 CBFA2T2 CBR3 CBX6 CBX7 CCAR2 CCDC125 CCDC126 CCDC163 CCDC180 CCDC186 CCDC32 CCDC61 CCDC69 CCDC77 CCDC82 CCDC88B CCDC88C CCDC9 CCDC93 CCM2 CCNE2 CCNG2 CCNT1 CCPG1 CCR3 CCRL2 CCS CCZ1 CD163 CD24 CD300LB CD300LD CD300LF CD37 CD44 CD55 CD63 CD69 CD80 CD84 CD9 CD99L2 CDADC1 CDC26 CDC40 CDC50A CDC73 CDIP1 CDIPT CDK10 CDK11B CDK16 CDK17 CDK19 CDK2 CDK5R1 CDKN2C CDS2 CDYL2 CEBPB CEBPE CELA1 CELF2 CELSR3 CENPQ CEP104 CEP120 CEP135 CEP20 CEP250 CEP44 CERK CERS2 CERS5 CERS6 CETN3 CFAP119 CFAP43 CGRRF1 CHAMP1 CHCHD2 CHD1L CHD7 CHKA CHM CHMP5 CHN2 CHPF CHPT1 CHST11 CHST12 CHST13 CHST15 CHSY1 CIB1 CIRBP CISD2 CISD3 CISH CIZ1 CKAP2L CKAP4 CKLF CKS2 CLASRP CLCF1 CLCN6 CLINT1 CLK1 CLN3 CLP1 CLPTM1 CLPX CLYBL CMC2 CMC4 CMPK2 CNBP CNN2 CNNM2 CNOT1 CNOT11 COG1 COG2 COG3 COG4 COG6 COMMD2 COPG2 COPRS COPZ1 COQ10B COQ2 CORO2A CORO7 COTL1 COX17 COX20 COX6A1 CPAP CPD CPEB2 CPEB3 CPSF7 CRADD CREG1 CREM CRIPT CRKL CRLF3 CROCC CRTC1 CSF2 CSGALNACT2 CSK CSNK1E CSNK1G2 CSRNP1 CSRP1 CSTF2T CSTF3 CTBP1 CTBS CTC1 CTNNA1 CTNNBL1 CTSE CTSO CUEDC1 CUL1 CUL4A CUTC CWC25 CWC27 CXCL10 CXCL2 CXCL3 CYB5A CYB5R4 CYFIP2 CYLD CYP51A1 CYRIA CYRIB CYTIP D2HGDH DAAM1 DACH1 DAPK2 DAPP1 DAZAP2 DBNL DCAF1 DCAF12 DCAF15 DCAF4 DCDC2B DCP1A DCTN1 DCTN4 DCTN5 DCXR DDA1 DDHD2 DDX17 DDX19A DDX19B DDX31 DDX39A DDX3X DDX5 DDX50 DDX60 DEDD DENND1B DENND1C DENND2D DENND4A DENND5A DENND5B DEPDC5 DERA DGAT1 DGKD DGKG DHFR DHPS DHX16 DHX37 DIP2C DISP1 DNAAF5 DNAH2 DNAJA1 DNAJB2 DNAJB6 DNAJC7 DNAJC8 DNAL4 DNLZ DNM2 DNMBP DNMT3B DNPEP DNTTIP1 DOCK11 DOCK8 DOLPP1 DOT1L DPM2 DPM3 DPP8 DQX1 DRAP1 DRG2 DSN1 DTNB DTNBP1 DTWD2 DTX3 DUSP1 DUSP5 DUSP6 DXO DYNC1H1 DYNLT3 E2F6 EARS2 EBI3 EBNA1BP2 ECH1 ECI2 EDC3 EEF1AKMT2 EEF2K EEIG1 EEPD1 EFCAB14 EGR1 EGR3 EHBP1L1 EHD1 EHMT1 EIF1 EIF2AK1 EIF4EBP2 EIF4G2 EIF4H EIPR1 ELAC2 ELAVL1 ELF1 ELF4 ELL2 ELMO1 ELOC ELP4 EMC10 EMC2 EMC3 EMD EMID1 EML2 EML3 EML5 ENAH ENPP4 ENTPD6 ENTR1 EPB41 EPC2 EPG5 EPHA2 EPRS1 ERBIN ERCC1 ERCC3 ERLIN2 ESCO1 ESRRA ESYT1 ETF1 ETFBKMT ETHE1 ETS2 EVC2 EVI2A EXO5 EXOC2 EXOSC7 EXOSC9 EXT2 EZR F2R F5 FAAP100 FAAP20 FABP7 FADS6 FAM107B FAM120A FAM151B FAM185A FAM199X FAM216A FAM217B FAM241A FAM32A FANCA FAR1 FARSB FAS FASTKD5 FBF1 FBLN5 FBRS FBXL12 FBXL14 FBXL2 FBXL20 FBXO25 FBXO38 FBXO46 FBXO47 FBXW4 FBXW7 FCHO2 FDFT1 FEM1C FER FES FFAR2 FGD3 FGD4 FGD6 FGFR1 FGL2 FHIP2B FHL3 FHOD1 FIBP FIP1L1 FKTN FLI1 FLOT1 FLT3LG FLYWCH1 FMO5 FNBP1 FNBP1L FOSL1 FOSL2 FRAT1 FRG1 FRY FTSJ1 FUT8 FZD7 G0S2 GABBR1 GADD45A GALNT1 GALNT6 GALT GANC GAPT GARNL3 GAS7 GATA1 GBP3 GCC1 GET4 GFI1B GFOD1 GFPT1 GGH GID4 GINM1 GINS4 GIT1 GIT2 GLCCI1 GLE1 GLIPR1 GLIPR2 GLRX2 GLS GMEB1 GMEB2 GMFB GMFG GMIP GMPPA GMPS GNAI3 GNL2 GNL3L GOLIM4 GOPC GPALPP1 GPANK1 GPATCH2 GPN3 GPR107 GPR132 GPR137 GPR157 GPR55 GPR65 GPX4 GRAMD4 GRAP GRIPAP1 GRK2 GRM6 GSE1 GSN GSR GSTZ1 GTF2E1 GTF2F1 GTF2IRD2 GTF3C5 GTPBP10 GTPBP2 H2BC21 H3-3B HABP4 HACD4 HACE1 HAGHL HAT1 HAUS4 HAUS8 HBS1L HCFC1 HCK HDAC7 HDAC8 HDGF HEATR5A HEATR5B HEBP1 HEG1 HELQ HELZ2 HERC1 HERC3 HERPUD1 HERPUD2 HES1 HGF HIBCH HIC2 HIF1A HIKESHI HIP1R HIPK3 HMBOX1 HMCES HMG20A HMGA2 HMGB2 HMGN2 HNRNPA2B1 HNRNPF HNRNPH2 HNRNPH3 HOOK3 HP1BP3 HPCAL1 HPN HS3ST1 HSD17B11 HSD17B8 HVCN1 ICAM1 ICOSLG ID1 IER2 IER3IP1 IER5 IFRD1 IFRD2 IFT122 IFT140 IFT27 IFT43 IFT52 IGF1R IGSF5 IKZF2 IKZF3 IKZF5 IL1A IL1RN IL33R IL4 IL5RA IL6 IMPA2 INAFM2 ING5 INO80C INPP4B INPP5E INPP5J INTS14 INTS3 INTS4 INTS9 INVS IP6K2 IPCEF1 IQCE IRAG2 IRAK4 IREB2 IRF2BP2 ISG20L2 ISY1 ISYNA1 ITGA2 ITGA2B ITGA4 ITGAM ITGB3 ITM2B ITM2C ITPK1 ITPKC ITPR3 ITPRIPL2 IVNS1ABP IWS1 JADE1 JAK1 JOSD1 JPT1 JPT2 JRKL JUNB JUND JUP KANSL1 KANTR KAT14 KATNA1 KCTD12 KCTD3 KCTD9 KDM4A KDM4B KDM4C KDM5B KDM5C KDM6B KDSR KHDRBS1 KHNYN KIDINS220 KIF11 KIF2A KIF3C KIFBP KIFC3 KIN KLC1 KLC2 KLF10 KLF13 KLF3 KLF5 KLF7 KLHL42 KMT2B KMT2C KMT2D KMT2E KMT5A KNSTRN KPNA2 KPTN KRR1 KRT80 KSR1 L1CAM L2HGDH L3MBTL3 LACTB2 LAMB3 LAMTOR4 LANCL1 LAPTM4B LAPTM5 LARP7 LATS1 LBR LCP1 LCP2 LDAF1 LDHC LDLR LDLRAP1 LEMD2 LEMD3 LENG8 LFNG LGALS7 LGALSL LHFPL4 LHFPL6 LILRA6 LIMD2 LIMS1 LIN7C LIPE LITAF LLGL1 LMBRD1 LMNA LMO4 LMTK2 LNX2 LONP2 LONRF1 LPCAT2 LPCAT3 LPIN1 LRIF1 LRP5 LRRC14 LRRC28 LRRC42 LRRC47 LRRC7 LRRK2 LRWD1 LSM14B LSM2 LSM5 LSM7 LSM8 LTA4H LTB LTO1 LYL1 LYPLA2 LYRM1 LYSMD1 LYSMD3 LYST MACO1 MAD2L1 MAD2L1BP MAD2L2 MAEA MAGOH MAGOHB MAML1 MAN2B1 MAN2C1 MANEA MAP10 MAP1LC3A MAP1S MAP2K3 MAP2K4 MAP3K5 MAP3K6 MAP3K7 MAP4K2 MAP4K5 MAPK3 MAPK7 MAPKAPK2 MAPKAPK3 MAPKBP1 MAPRE1 MAST3 MAT2A MAVS MAX MBD4 MBD5 MBNL3 MBOAT1 MBOAT7 MCL1 MCM7 MCRIP1 MCTP1 MCTS1 MCU MCUR1 MDH2 ME1 MEA1 MEAF6 MED12 MED16 MED30 MED7 MED8 MEIS1 MEPCE METTL23 METTL3 METTL8 MEX3C MFGE8 MGLL MGME1 MGRN1 MIA2 MIB1 MICAL1 MICAL3 MICALL1 MICU2 MIDN MIEN1 MIGA1 MIMS1 MINDY1 MKNK1 MLX MMAA MMADHC MMP9 MOB4 MON1A MON1B MPV17L MRI1 MRM1 MRPL19 MRPL47 MRPL48 MRPS17 MRPS35 MRPS7 MRTO4 MSH2 MSH3 MSH6 MSL2 MSL3 MSRB2 MT-ND3 MTA2 MTBP MTFR1 MTFR1L MTG1 MTMR2 MTO1 MTR MTTP MTUS2 MUL1 MVB12B MXD1 MXD4 MXI1 MYADM MYH9 MYL12B MYL2 MYL6 MYLK MYLK3 N4BP2L2 NAALADL1 NAB1 NABP1 NABP2 NADK NADSYN1 NAMPT NAP1L4 NAP1L5 NAT2 NBEAL1 NBEAL2 NCAPD2 NCF1 NCF2 NCK2 NCKAP5L NCOA3 NCOA5 NDOR1 NDUFAF3 NDUFAF6 NDUFS4 NECTIN2 NEDD4 NEIL1 NELFA NELFCD NELFE NEMP1 NEU1 NEURL3 NEURL4 NFATC2IP NFE2 NFKB2 NFKBIA NFKBIB NFKBIE NFKBIZ NFX1 NFYA NFYB NGLY1 NHERF1 NHLRC2 NHSL2 NIP7 NIPBL NIPSNAP3B NLK NMB NMT2 NOC3L NOL6 NOL9 NOP58 NOTCH1 NOTCH2 NPEPPS NPLOC4 NPRL3 NR4A1 NR4A3 NRAS NRBF2 NRM NSD3 NSFL1C NSMCE1 NSMCE3 NSUN5 NT5C3A NTMT1 NUDT17 NUDT18 NUDT4 NUDT7 NUFIP1 NUMB NUP160 NUP214 NUP54 NXF1 OARD1 OAZ1 OAZ2 ODF2 OLR1 OMA1 OPA3 ORAI2 ORC1 ORC3 ORC5 ORMDL1 ORMDL2 OSBPL11 OSM OTUD7B P2RX1 P2RY10 P2RY14 PABIR2 PABPC4 PADI2 PADI4 PAIP2 PALM PAM PAN2 PANK1 PAPOLA PAPSS1 PAQR7 PAQR8 PARD6A PARP11 PARP2 PARVB PAXBP1 PAXIP1 PBDC1 PCBP2 PCCB PCED1A PCF11 PCGF3 PCID2 PCNT PCNX4 PCYOX1L PDCD2L PDCD6IP PDE1B PDE3B PDE4A PDE4B PDLIM1 PDLIM7 PDPK1 PDS5A PDZD2 PDZD8 PECAM1 PEDS1 PEG10 PERP PEX1 PEX3 PFDN4 PFN1 PGAM5 PGAP1 PGGHG PGLYRP1 PGS1 PHACTR4 PHC1 PHETA2 PHF1 PHF12 PHF2 PHF20L1 PHF21A PHF23 PHF8 PHLDB3 PHTF1 PI16 PI4K2B PIAS1 PIAS3 PIGA PIGO PIGP PIGV PIGX PIH1D1 PIK3CB PIM1 PIM2 PINX1 PIP4K2A PIP5K1B PITHD1 PITPNB PKIG PKN3 PKNOX1 PKP2 PLA2G3 PLA2G4A PLA2G7 PLAA PLCB2 PLCB3 PLD1 PLEK PLEKHA2 PLEKHG2 PLEKHG3 PLEKHJ1 PLEKHM1 PLGRKT PLK2 PLPP6 PLRG1 PLXNA3 PLXNC1 PLXND1 PMAIP1 PMM1 PMS1 PMVK PNKP PNN PNPLA2 PNPO PNRC1 POC5 POFUT1 POLA1 POLDIP2 POLE2 POLE4 POLR1A POLR1H POLR2G POLR2I POLR2K POLR3B POLR3GL PON2 POP4 POU5F2 PPCDC PPFIBP1 PPIH PPM1B PPM1D PPM1F PPME1 PPOX PPP1CB PPP1R13B PPP1R14B PPP1R15A PPP1R18 PPP1R21 PPP2R5C PPP2R5D PPP3CA PPP4C PPP4R3A PPP6C PPP6R1 PPP6R2 PPTC7 PRAMEF8 PRDM10 PRDM2 PRDM9 PRDX6 PRELID3B PRIMPOL PRKACA PRKAG2 PRKAR2B PRKCA PRKCE PRKCG PRKCQ PRKD2 PRKG2 PRKX PRMT9 PRPF18 PRPF31 PRPF38A PRR13 PRR14 PRR7 PRRC1 PRRC2A PRRG2 PRRX2 PRUNE1 PSEN2 PSIP1 PSMA2 PSMB4 PSMD9 PSME3IP1 PSMG2 PSTPIP2 PTAFR PTBP3 PTGS1 PTGS2 PTK2B PTMA PTP4A1 PTP4A2 PTPN2 PTPN7 PTPRE PTTG1 PUM1 PUS1 PUS7L PWP1 PWP2 PYCR2 PYGL PYROXD1 R3HDM2 R3HDM4 RAB11A RAB11B RAB11FIP1 RAB11FIP4 RAB27A RAB37 RAB3GAP1 RAB44 RABGAP1L RABGEF1 RABGGTA RAC2 RACGAP1 RAD21 RAF1 RALGAPB RALGPS1 RANBP3 RAP1GAP2 RARG RASA2 RASAL3 RASGRP4 RASSF5 RBBP5 RBM14 RBM17 RBM22 RBM27 RBM33 RBM34 RBM4 RBM45 RBM4B RBM6 RC3H1 RCC2 RCN1 RDX RECQL5 REEP4 REPS2 RETNLB REV3L RFC2 RFC5 RFK RFLNB RFX1 RFX5 RGCC RGS14 RGS18 RGS2 RHBDD1 RHNO1 RHOBTB1 RHOG RHOT2 RHOU RIN3 RINT1 RIOK3 RIPOR2 RLIM RMDN3 RNASE6 RNASEH1 RNASEL RND1 RNF123 RNF125 RNF130 RNF14 RNF144B RNF167 RNF168 RNF170 RNF181 RNF185 RNF214 RNF225 RNF24 RNF26 RNF40 RNF44 RNF5 RNF6 RNF8 RNFT1 RNMT RNPS1 ROCK1 RPAP2 RPAP3 RPE RPIA RPL39L RPP21 RPP30 RPRD1A RPRD2 RPS6KA1 RPS6KA2 RPS6KA3 RPS6KC1 RPTOR RRP8 RSAD2 RSRC2 RSU1 RTKN RTN3 RUBCN RUVBL2 RWDD2A RWDD2B RXRA S100A11 S100PBP SAE1 SAMD10 SAMD4B SAMHD1 SAMSN1 SAMTOR SAP18 SAR1A SASS6 SBF1 SBNO1 SCAP SCCPDH SCFD2 SCLT1 SDCCAG8 SDE2 SDF2 SDHAF3 SEC11C SEC16A SEC16B SEC23A SEC24B SEC31A SEH1L SEL1L3 SELENOM SELENOT SEMA3A SEMA4B SEMA4D SEMA7A SENP1 SERINC3 SERINC5 SERP1 SERPINA11 SERPINB2 SERPINE1 SERTAD3 SESN1 SESN3 SETD3 SETD7 SETDB2 SF1 SF3A3 SF3B2 SFI1 SFPQ SFT2D2 SGIP1 SGSM2 SH2B1 SH3GL1 SH3KBP1 SH3PXD2A SH3TC1 SHOX2 SIAH1 SIDT2 SIMC1 SIPA1L1 SIPA1L2 SIRAL2 SKI SKIC2 SLA SLAIN1 SLAMF1 SLBP SLC10A3 SLC16A3 SLC16A6 SLC24A3 SLC25A24 SLC25A33 SLC25A44 SLC25A45 SLC25A53 SLC27A4 SLC2A3 SLC30A9 SLC35A3 SLC35A5 SLC35B4 SLC35E2B SLC35E3 SLC37A1 SLC38A12 SLC39A11 SLC44A1 SLC46A3 SLC49A4 SLC4A2 SLC50A1 SLC5A3 SLC66A2 SLC66A3 SLC71A2 SLC7A1 SLC7A11 SLCO4C1 SLK SLMAP SLPI SLTM SMAD3 SMARCC2 SMARCD2 SMARCE1 SMC4 SMC6 SMG7 SMIM14 SMIM24 SMIM3 SMIM7 SMNDC1 SMPDL3A SMTN SNAP23 SNAP47 SNAPC1 SNAPC5 SNAPIN SNRNP40 SNRPB SNRPB2 SNUPN SNX13 SNX16 SNX20 SOCS2 SOCS5 SOCS7 SORT1 SOX13 SP1 SP2 SP4 SPACA9 SPECC1 SPG7 SPICE1 SPINDOC SPINT2 SPNS3 SPPL2B SPSB2 SPTBN1 SPTLC1 SQOR SQSTM1 SRBD1 SREK1IP1 SRF SRGAP3 SRGN SRPK2 SRRM1 SRRM2 SRSF1 SRSF3 SRSF5 SRSF7 SRXN1 SSBP3 SSH1 SSNA1 ST3GAL4 ST6GALNAC5 ST8SIA6 STAC3 STAG2 STAP1 STARD10 STAT5B STAU1 STK11 STK11IP STK16 STK17B STK26 STK4 STK40 STN1 STON2 STRIP1 STRN STRN3 STUB1 STX17 STX2 STX3 STX4 STXBP2 SUB1 SUCLA2 SUN2 SUPT7L SURF4 SUSD1 SUV39H2 SUZ12 SVIL SVIP SYDE2 SYNE1 SYNE2 SYNJ2BP SYNRG SYPL1 SYS1 SYTL1 TAB2 TAB3 TACSTD2 TADA1 TADA2A TAF11 TAF1B TAF3 TAF4 TAF5 TAF5L TAF7 TAGAP TALDO1 TANK TARDBP TARS3 TATDN1 TATDN2 TBC1D10C TBC1D12 TBC1D22B TBC1D25 TBCB TBCCD1 TBL1XR1 TCEA1 TCEANC2 TCP11L2 TDG TEAD1 TEC TECPR2 TECR TEF TENT4A TENT5C TERF2IP TES TESC TESPA1 TEX10 TEX261 TFAM TFDP1 TFG TFRC TGDS TGM2 THBS1 THOC5 THUMPD2 TIMM10 TIMM21 TIMM29 TIRAP TJP1 TK2 TLK1 TM2D1 TM6SF1 TM7SF3 TMBIM4 TMC4 TMC6 TMC8 TMCC1 TMCO6 TMEM120A TMEM123 TMEM128 TMEM131L TMEM154 TMEM161B TMEM167B TMEM175 TMEM183A TMEM185B TMEM209 TMEM242 TMEM248 TMEM59 TMEM68 TMEM71 TMEM8B TMEM9 TMIGD3 TNFAIP3 TNFAIP6 TNFRSF18 TNFSF14 TNK2 TNRC18 TNRC6B TOM1L2 TOMM70 TONSL TOP3A TOR1AIP2 TOR4A TPGS2 TPP2 TPRG1L TRAF2 TRAF3 TRAF4 TRAF7 TRAPPC11 TRDMT1 TRIB1 TRIM23 TRIM25 TRIM44 TRIM5 TRIM56 TRIOBP TRIP6 TRIR TRMT13 TRMT1L TRNAU1AP TRNT1 TRPM4 TSG101 TSPAN13 TSPAN14 TSPAN32 TSPAN5 TSR2 TSTD2 TTC1 TTC33 TTC39B TTC7B TTLL4 TTPAL TUBA1C TUBD1 TUBGCP2 TUSC1 TUT4 TUT7 TWNK TWSG1 TXLNG TXNIP TXNL1 TXNRD2 TYW1 UAP1 UBA2 UBALD1 UBAP1 UBASH3B UBE2D1 UBE2I UBE3B UBE4B UBL7 UBQLN2 UBR1 UBTD1 UBTF UBXN1 UBXN2A UBXN6 UCHL5 UCP3 UFD1 UHMK1 ULK3 UMPS UNC13D UNC50 UNC5C UNC5CL UNKL URM1 USF2 USP1 USP16 USP19 USP24 USP3 USP31 USP32 USP37 USP38 USP46 USP49 UTP11 UTP20 UVSSA VAMP3 VAMP4 VAPA VARS2 VASP VCL VCP VDAC2 VDAC3 VEGFA VEZF1 VILL VOPP1 VPS33B VPS50 VRK1 VTA1 VTI1A VWA7 VWA8 WARS1 WBP11 WDFY2 WDHD1 WDR1 WDR26 WDR33 WDR45 WDR59 WDR77 WFS1 WHR1 WIPI2 WNK1 WNT11 WSB1 WTIP WWTR1 XPO6 XPO7 XRCC1 XRCC4 XRCC6 XRN1 YARS1 YARS2 YEATS4 YOD1 YPEL5 YRDC YWHAB YWHAZ ZBTB10 ZBTB16 ZBTB24 ZBTB25 ZBTB33 ZBTB34 ZBTB37 ZBTB41 ZBTB5 ZBTB7B ZC3H11A ZC3H12A ZC3H12C ZC3H8 ZC3HAV1 ZC3HC1 ZCCHC8 ZDHHC17 ZDHHC3 ZDHHC4 ZDHHC6 ZFAND4 ZFAND6 ZFP36 ZFP64 ZFYVE16 ZKSCAN3 ZMPSTE24 ZMYND11 ZNF18 ZNF219 ZNF431 ZNF445 ZRANB1 ZRANB2 ZRSR2 ZSWIM7 ZW10 ZWINT ZXDC ZYX

Column: mmc2.xlsx-Supplementary_Table1-Mast_cells
Caption: NK cell-depleted hosts revealed the presence of 18 different immune cell clusters (Figure 4A; **Table S1**)  Table S1. List of Cluster Biomarkers, Related to Figure 4
Genes (2336): AACS AARS1 ABCB10 ABCB8 ABCB9 ABCD4 ABCE1 ABCF1 ABCF3 ABHD10 ABHD17B ABHD17C ABL2 ABLIM1 ABRAXAS1 ACAD11 ACBD4 ACOT2 ACOX1 ACOX3 ACSBG1 ACSS1 ACTR8 ADAM19 ADAMTS5 ADAMTS9 ADCK1 ADGRG3 ADGRL1 ADI1 ADIPOR2 ADK ADM ADO ADORA2A ADORA3 AFF1 AFF3 AFF4 AFG2A AGK AGO1 AGO4 AGPAT3 AHCTF1 AHDC1 AIFM1 AIMP2 AKAP8L AKIP1 AKT1S1 AKTIP ALAD ALDH18A1 ALDH2 ALDH3A2 ALDH4A1 ALDH7A1 ALG10B ALG13 ALG2 ALG3 ALKBH1 ALKBH7 ALKBH8 ALOX5 AMACR AMER1 AMFR AMMECR1L ANAPC13 ANAPC15 ANGPT1 ANKMY2 ANKRD12 ANKRD13C ANKRD26 ANKRD27 ANKRD46 ANKRD50 ANKRD54 ANKRD55 ANKZF1 ANLN ANP32E ANPEP ANTKMT ANXA11 AP1M1 AP1S3 AP4E1 AP5M1 APEH APEX2 APTX AQR ARAP2 ARAP3 AREL1 ARFIP1 ARFIP2 ARGLU1 ARHGAP1 ARHGAP21 ARHGAP23 ARHGAP6 ARHGEF12 ARHGEF39 ARID2 ARID4B ARID5A ARL16 ARMC6 ARMCX1 ARMCX3 ARNT ARPC5L ARPP21 ARRDC3 AS3MT ASB3 ASF1A ASNS ASNSD1 ASPM ASXL1 ATAD2 ATAD5 ATAT1 ATF2 ATF7IP ATG13 ATG14 ATG16L2 ATG2A ATM ATOSA ATP11C ATP13A2 ATP2A3 ATP5F1B ATP5MF ATP5PB ATP8A2 ATPAF2 ATR ATRAID ATRN ATXN1 ATXN2L AVEN AVPR2 AXIN2 B3GALT6 B3GAT3 B3GNT5 B3GNT9 BABAM1 BACH2 BAD BAG5 BAHD1 BANK1 BAP1 BAZ1A BBX BCAR3 BCAS2 BCAS3 BCCIP BCKDHA BCKDHB BCKDK BCL11A BCL2 BCL2L13 BCL7A BCLAF1 BCOR BCR BET1L BEX3 BFAR BHLHE41 BICD1 BIRC5 BLK BLNK BLZF1 BMI1 BMPR2 BMS1 BNIP1 BOD1L1 BOLA2 BOLA3 BOP1 BORA BORCS8 BPGM BPHL BPNT2 BRCC3 BRD8 BRD9 BRIX1 BSDC1 BSN BTBD10 BTBD19 BTBD6 BTF3L4 BTG3 BTK BTLA BTRC BUB1B BUD13 BZW2 C1D C1GALT1 C1QTNF9 C2 CABLES2 CACFD1 CACNA1E CACNA1I CACNG8 CACTIN CAD CADM3 CALCRL CALD1 CAMK2D CAMK2G CAMKK1 CAMLG CAMTA1 CAND2 CAPN1 CAPN10 CARF CARM1 CARMIL1 CARNMT1 CASP1 CASP2 CASZ1 CBLB CBR1 CBR4 CBX1 CBX6 CBX7 CC2D1B CCAR2 CCDC124 CCDC125 CCDC126 CCDC127 CCDC137 CCDC163 CCDC17 CCDC171 CCDC191 CCDC28A CCDC28B CCDC47 CCDC73 CCDC77 CCDC93 CCL25 CCNA2 CCNB1 CCNB2 CCND2 CCNE1 CCNF CCNY CCR6 CCR7 CCT2 CCT3 CD151 CD19 CD2 CD200 CD200R1 CD22 CD24 CD276 CD37 CD38 CD55 CD63 CD69 CD72 CD79A CD79B CD99L2 CDC20 CDC23 CDC26 CDC27 CDC37L1 CDC42BPA CDCA8 CDH17 CDK10 CDK11B CDK12 CDK13 CDK2 CDK5 CDK5RAP2 CDK6 CDKAL1 CDKN3 CDT1 CDYL CDYL2 CEACAM1 CEBPG CEMIP2 CENPC CENPE CENPF CENPL CENPO CENPT CENPW CENPX CEP112 CEP162 CEP250 CEP290 CEP41 CEP57 CEP63 CEP72 CEP85 CEP89 CEP97 CERS4 CFAP36 CGNL1 CGRRF1 CHAF1A CHAMP1 CHCHD10 CHCHD4 CHCHD7 CHD3 CHD6 CHEK1 CHERP CHKA CHKB CHMP6 CHMP7 CHN2 CHPT1 CHST1 CHST15 CHST3 CHURC1 CIAPIN1 CIBAR1 CINP CIRBP CIRSR CITED4 CIZ1 CKLF CLASP1 CLASRP CLCN6 CLEC1B CLIP2 CLK2 CLP1 CLPB CLSTN1 CLTB CMA1 CMAS CMC2 CMSS1 CMTM7 CMYA5 CNN3 CNOT11 CNOT2 CNOT7 CNP CNTLN COBL COIL COMMD2 COMMD3 COMMD7 COMMD9 COPS3 COPS8 COPZ2 COQ2 COQ8A COQ9 CORO7 COX14 COX16 COX20 COX5B COX6B2 COX7C COXFA4 CPA3 CPEB3 CPLX2 CPSF2 CR2 CRBN CREB3L1 CREB3L2 CREBZF CREM CRIP2 CRIPT CRISPLD2 CRKL CRLF3 CRTAP CSE1L CSPG5 CSRP1 CST7 CSTF2 CTCF CTDSP1 CTDSPL CTLA4 CTNNBL1 CTSG CTSO CTU1 CUEDC2 CUL4A CUL5 CUTA CWC22 CWC27 CWF19L2 CXCR5 CYB5D2 CYC1 CYP11A1 CYSTM1 DAAM1 DALRD3 DAPP1 DARS1 DBP DBT DCAF1 DCAF17 DCAF8 DCAKD DCTD DCTN6 DCTPP1 DDB1 DDR1 DDRGK1 DDX1 DDX18 DDX19A DDX23 DDX24 DDX27 DDX46 DDX47 DDX49 DDX54 DDX56 DEAF1 DENND2D DENND5B DENR DERA DESI2 DET1 DFFA DGKA DGKE DGKQ DGUOK DHCR24 DHCR7 DHFR DHRS4 DHX30 DHX32 DHX36 DHX57 DICER1 DIP2A DIS3 DIS3L DISP1 DKC1 DLGAP5 DMAP1 DMD DMWD DNAAF10 DNAH8 DNAJA3 DNAJB5 DNAJC11 DNAJC19 DNAJC2 DNAJC21 DNAJC24 DNAJC7 DNAL1 DNASE1L3 DNASE2 DNLZ DNM3 DNPEP DNTTIP2 DOK3 DOLPP1 DOP1A DPAGT1 DPH2 DPH3 DPM3 DPP4 DRC8 DTD1 DTNB DTYMK DUS2 DUSP28 DUSP4 DVL3 DYNLL2 DYNLT3 DYRK3 DZIP3 E2F3 E2F6 E2F8 EAF1 EAF2 EBF1 EBPL ECD ECHDC1 ECI1 EDC4 EDEM3 EDF1 EDNRA EDRF1 EEA1 EEF1AKMT2 EEF1B2 EEF1D EEF1G EEF2K EFTUD2 EGLN2 EGR3 EHD2 EHMT1 EIF2A EIF2AK3 EIF2B3 EIF2B4 EIF2B5 EIF2D EIF2S2 EIF3D EIF3I EIF3M EIF5 EIF5A EIF5B ELAC2 ELF1 ELK1 ELL ELL3 ELOF1 ELOVL1 ELP3 ELP6 EML2 ENC1 ENDOD1 ENDOG ENDOU ENGASE ENOX2 ENPP1 ENPP4 ENSA ENTPD6 ENTPD7 ENTREP3 EP400 EPCAM EPM2AIP1 ERBIN ERC1 ERCC2 ERCC5 ERCC6 ERG28 ERGIC2 ERH ERI3 ERLEC1 ERMP1 ERO1B ESF1 ETAA1 ETFBKMT ETHE1 ETNK1 ETS1 EXOSC10 EXOSC2 EXOSC9 EXT1 EXT2 EXTL1 EZH2 F8A1 FAAH FAAP24 FAF1 FAHD2A FAIM FAM107B FAM117B FAM133B FAM151B FAM168B FAM193B FAM204A FAM216A FAM222B FAM3A FAM43A FAM53A FANCC FANCE FANCL FANCM FASN FASTKD1 FASTKD2 FBF1 FBXL18 FBXL3 FBXO11 FBXO4 FBXW7 FBXW8 FCER1A FCHSD2 FCMR FCRL1 FCRL5 FCRLA FDX1 FDXACB1 FECH FEM1B FERMT2 FGD6 FGF11 FGFR1 FGFR1OP2 FHIP2B FIS1 FKBP11 FKBP3 FKBP4 FKBP5 FKTN FLI1 FMO5 FNBP4 FNDC8 FOXO1 FOXP1 FOXP4 FPGT FRA10AC1 FRAS1 FRYL FUBP1 FUNDC2 FURIN FXN FXR1 FZD4 FZD6 G2E3 GAB3 GADD45GIP1 GALNT12 GALNT7 GASK1B GATA2 GATAD2B GBA2 GBF1 GBP5 GCLC GDF11 GDPGP1 GEMIN2 GET1 GET3 GFI1 GFM1 GFM2 GFOD1 GFPT1 GGA2 GGA3 GHDC GIMAP1 GIMAP4 GIMAP5 GIMAP6 GIMAP7 GIPC1 GIT1 GLCCI1 GLRX2 GLRX5 GMFB GMNN GNA14 GNA15 GNAI1 GNAZ GNB4 GNE GNG2 GNG7 GNL1 GNL2 GNPAT GNPDA2 GNPNAT1 GOLGA3 GOLIM4 GOLM2 GOT1 GPANK1 GPATCH4 GPD1L GPHN GPKOW GPM6B GPN2 GPR137 GPR137B GPR155 GPR18 GPR34 GPR55 GPRASP3 GPS1 GPT GPT2 GRAMD2B GRAP GRAP2 GRHPR GRIK5 GRIPAP1 GRK5 GRK6 GRPEL1 GSS GSTCD GTF2E1 GTF2H4 GTF2I GTF3A GTF3C2 GUF1 GUK1 GZMB H1-4 H2AJ H2AX H2AZ1 H2AZ2 H3C11 H4C16 HACD1 HACD2 HACD3 HADH HARS1 HARS2 HASPIN HAT1 HAUS2 HAUS6 HAUS7 HBS1L HCFC2 HDAC3 HDAC7 HDAC8 HDC HDGF HDGFL2 HEATR1 HEATR3 HEG1 HELLS HELZ HEMK2 HEPACAM2 HERPUD2 HIC2 HIF1AN HIKESHI HINT2 HINT3 HIP1R HIVEP1 HIVEP2 HK1 HMCES HMGB1 HMGB2 HMGCR HMGN1 HMGN3 HMGXB4 HMMR HNRNPA1 HNRNPD HNRNPK HOMEZ HP1BP3 HPGDS HPS1 HS2ST1 HS3ST1 HS3ST3A1 HS3ST3B1 HS6ST2 HSD17B10 HSD17B8 HSPA13 HSPA2 HSPA4L HSPA9 HSPE1 HSPG2 HTATIP2 HUS1 HVCN1 HYKK IARS2 IBTK ICAM4 IDE IDNK IDUA IFITM10 IFT140 IFT38 IFT57 IGIP IKZF3 IKZF5 IL16 IL2RG IL33R IL5RA IL6ST IL9R ILDR1 ILF2 ILKAP IMPA1 INCENP ING3 INO80 INO80C INO80E INPP4B INPP5A INTS10 INTS12 INTS4 INTS6 INTS9 IP6K2 IPO5 IRF4 IRGQ ISCA2 ITFG2 ITGA2B ITGB3BP ITM2C ITPA ITPR3 IVD IWS1 IZUMO4 JADE2 JAKMIP1 JCHAIN JMJD4 JOSD2 KALRN KANSL3 KARS1 KBTBD3 KBTBD7 KCNE3 KCNJ5 KCNK10 KCNQ1 KCTD13 KCTD14 KCTD3 KCTD5 KCTD6 KCTD9 KDM3A KDM4A KDSR KIF13A KIF15 KIF18B KIF20A KIF20B KIF22 KIF2A KIF2C KIFC1 KIT KLC2 KLHDC4 KLHDC8B KLHL12 KLHL14 KLHL15 KLHL23 KLHL24 KLHL25 KLHL26 KLHL41 KLHL5 KLRG1 KMT2E KNSTRN KPNA3 KPTN KRABD3 KRI1 KRT222 KRT4 KRT8 KSR1 KTN1 KYNU L3MBTL2 L3MBTL3 LAMB3 LAPTM4B LAS1L LBR LCA5 LCK LCLAT1 LCOR LDAF1 LEMD3 LENG1 LETM2 LETMD1 LHFPL6 LIMA1 LIMD2 LIMK1 LIMK2 LIN9 LMF1 LMO7 LMTK2 LNPK LONRF1 LPAR2 LPAR4 LPCAT1 LPCAT4 LPGAT1 LRBA LRP5 LRRC14 LRRC40 LRRC41 LSM14B LSM2 LSM5 LSM7 LTA LTB LTBP3 LUC7L2 LXN LY6D LY6S LY75 LYRM9 LYSET LYSMD2 LYSMD3 LZIC LZTFL1 MACROD1 MAD1L1 MAD2L1 MALSU1 MAML1 MAML2 MAN2A2 MAN2B2 MANSC1 MAOB MAP1S MAP3K15 MAP3K3 MAP3K6 MAP4K2 MAP4K5 MAPK11 MAPK9 MAPKAP1 MAPRE2 MARK4 MARS2 MARVELD2 MAST4 MAT2B MATK MAVS MBNL3 MBTPS2 MCCC1 MCCC2 MCM2 MCM3 MCM6 MCOLN1 MCOLN2 MCTP1 MCU MDH1 MDN1 MDP1 ME2 MECR MED10 MED11 MED13 MED19 MED20 MED23 MED24 MED9 MEF2C MEIS2 MEN1 MEPCE MESD METAP2 METTL1 METTL14 METTL23 METTL3 METTL5 MEX3C MEX3D MFGE8 MFN1 MFN2 MFNG MICAL3 MICOS10 MIDEAS MIEN1 MIER2 MINDY2 MIOS MIPEP MIS18A MITF MIX23 MKI67 MKKS MKRN2 MLH3 MLLT1 MLPH MLST8 MLXIP MLYCD MMAB MMADHC MMS19 MOB3C MOCS1 MOCS3 MON1B MOSMO MPC1 MPDU1 MPG MPHOSPH6 MPLKIP MPST MRGPRE MRGPRX2 MRI1 MRM1 MRPL10 MRPL12 MRPL17 MRPL18 MRPL21 MRPL28 MRPL3 MRPL32 MRPL34 MRPL46 MRPL48 MRPL51 MRPL57 MRPS11 MRPS12 MRPS23 MRPS28 MRPS34 MRPS35 MRPS7 MRS2 MS4A1 MS4A2 MSANTD2 MSH2 MSH6 MSI2 MT-ATP6 MT-CO1 MT-CO2 MT-CO3 MT-ND1 MT-ND2 MT-ND3 MT-ND4 MT-ND4L MT-ND5 MT-ND6 MTCP1 MTDH MTF1 MTFP1 MTFR1 MTHFD1 MTHFSD MTMR12 MTOR MTPAP MTX1 MTX2 MVK MYBBP1A MYC MYL4 MYNN MYO1C MYO1D MYO1E MZB1 N4BP2 N4BP2L2 NAA10 NAA40 NADK2 NANOS1 NAP1L1 NAPSA NAT2 NAXE NCAM1 NCAPD3 NCK2 NCOA4 NDC1 NDE1 NDOR1 NDST2 NDUFA13 NDUFAF2 NDUFAF4 NDUFAF6 NDUFAF8 NDUFB3 NDUFB4 NDUFB5 NDUFB6 NDUFB9 NDUFC1 NDUFS1 NDUFS7 NECTIN1 NEDD1 NEDD4 NEDD9 NEIL1 NEK1 NEK2 NEK8 NEU3 NEUROD4 NFATC1 NFATC2IP NFATC3 NFE2 NFIA NFKB1 NGLY1 NIBAN3 NID1 NIT2 NLE1 NMB NME1 NME2 NME7 NMRK1 NMT2 NOB1 NOC4L NOL9 NOLC1 NOM1 NOMO1 NOP10 NOP56 NOP9 NPEPL1 NPHS1 NPM1 NPRL3 NR2F6 NR3C1 NR3C2 NSFL1C NSMAF NSMCE1 NSMCE3 NSUN2 NSUN4 NT5C2 NT5C3A NT5DC3 NUBP1 NUBP2 NUCB1 NUCKS1 NUCLEOLIN NUDC NUDCD1 NUDCD2 NUDT1 NUDT14 NUDT19 NUDT3 NUF2 NUMA1 NUP107 NUP153 NUP188 NUP205 NUP214 NUP37 NUP43 NVL NXPE2 NYAP1 OAF OBI1 ODAD1 ODF2L OFD1 OGFOD1 OMA1 OPA1 OPTN ORC4 ORC5 OSBPL7 OSBPL8 OSR1 OTUD1 OTUD7B OXNAD1 OXSM OXSR1 P2RX1 P2RY1 P2RY10 P2RY14 PA2G4 PABIR2 PABPC4 PABPN1 PAFAH1B3 PAIP2B PALB2 PALM2AKAP2 PALM3 PAM16 PAN2 PANK1 PAPOLG PAPSS2 PARD6B PARG PARK7 PARP1 PARVG PATL1 PAX5 PBK PBX3 PCCB PCF11 PCK2 PCMTD1 PCNT PCP4L1 PCYT2 PDAP1 PDCD11 PDCD1LG2 PDCD2 PDCD4 PDCL3 PDE1B PDE1C PDE4DIP PDGFRB PDLIM2 PDP2 PDPR PDS5A PDS5B PDZD11 PEAR1 PECAM1 PER3 PFDN1 PFKM PGAM5 PGAP1 PGAP3 PGGHG PGM3 PGP PGRMC2 PHACTR4 PHB2 PHF14 PHF19 PHF3 PHF7 PHF8 PHGDH PHIP PHTF1 PIBF1 PIGC PIGH PIGK PIGO PIGP PIGQ PIK3C2B PIK3R4 PIM2 PIMREG PIP4K2B PIP5K1A PITHD1 PITRM1 PJA1 PJA2 PKIG PKN2 PKP3 PLA2G12A PLAC8 PLAU PLCB2 PLCB4 PLCG1 PLCL2 PLCXD1 PLEKHA1 PLEKHA2 PLEKHA3 PLEKHA5 PLEKHG1 PLEKHJ1 PLEKHN1 PLGRKT PLK1 PLK4 PLPP5 PLRG1 PLSCR1 PLXDC2 PMF1 PML PMPCB PMS2 PNISR PNKD POGLUT1 POGZ POLD1 POLG2 POLK POLN POLR1A POLR1B POLR1C POLR1D POLR1E POLR2A POLR2B POLR2C POLR2E POLR2M POLR3F POLR3G POLR3GL POLR3H POLRMT POR POU2AF1 POU2F1 POU2F2 PPA1 PPAN PPCDC PPFIA1 PPID PPIE PPIL1 PPL PPM1D PPM1E PPM1F PPM1G PPM1L PPM1M PPP1R11 PPP1R12B PPP1R14B PPP1R14C PPP1R16B PPP1R35 PPP2CB PPP3CB PPP3CC PPP6R1 PPP6R2 PRADC1 PRDM4 PRDM9 PRDX3 PREP PRKACA PRKACB PRKAG2 PRKCA PRKCB PRKCI PRKCSH PRKD2 PRKDC PRKRIP1 PRMT1 PRMT3 PRMT6 PRNP PRPF19 PRPF4 PRPS1 PRPS2 PRPSAP1 PRR11 PRR14 PRR3 PRR5 PRR7 PRRC1 PRTG PRXL2A PSD4 PSIP1 PSMA3 PSMB3 PSMB5 PSMB9 PSMD10 PSMD7 PSMG2 PSPC1 PSPH PTBP2 PTCH1 PTGR3 PTPN2 PTPN7 PTPRCAP PTPRJ PTRH2 PUF60 PUS3 PUS7 PWP2 PWWP2A PXMP4 PYGB QTRT2 R3HCC1L RAB10 RAB11FIP2 RAB11FIP4 RAB23 RAB27B RAB28 RAB2B RAB30 RAB33B RAB3IP RAB8A RAB9A RABEP2 RABGAP1 RABGAP1L RABIF RACGAP1 RAD18 RAD50 RAI1 RALGAPA1 RALGPS2 RAMAC RANBP3 RANBP6 RAP1GAP RAPGEF1 RAPGEF2 RARRES1 RARS2 RASGRF2 RASGRP1 RASGRP2 RASSF6 RASSF7 RBBP7 RBM12 RBM14 RBM19 RBM22 RBM26 RBM42 RBM45 RBM5 RBMX RBMXL1 RCL1 RCN1 RCSD1 RDH11 RDH13 RDM1 RDX REL RELT RENBP RERE REXO1 RFC1 RFC2 RFC3 RFFL RFK RFT1 RFX7 RGP1 RGS12 RGS13 RGS18 RGS19 RHBDD1 RHOBTB2 RHOF RHOH RHOT1 RIDA RINT1 RIOK2 RIPOR1 RIPOR2 RIT1 RMDN3 RMND1 RNASEH1 RNASEH2A RNASEH2C RNF123 RNF128 RNF138 RNF139 RNF144A RNF185 RNF20 RNF25 RNF26 RNF31 RNF40 RNF6 RNF7 RNPC3 RNPS1 ROCK1 RP9 RPA1 RPAP1 RPAP3 RPE RPF1 RPF2 RPGRIP1 RPL10A RPL11 RPL12 RPL13 RPL14 RPL15 RPL17 RPL18 RPL18A RPL21 RPL22 RPL22L1 RPL23 RPL23A RPL24 RPL27 RPL27A RPL28 RPL3 RPL30 RPL31 RPL32 RPL34 RPL35 RPL36 RPL36A RPL37 RPL37A RPL39 RPL4 RPL41 RPL5 RPL7 RPLP0 RPLP1 RPLP2 RPP14 RPP30 RPRD1A RPRM RPS10 RPS12 RPS13 RPS14 RPS15 RPS15A RPS17 RPS18 RPS19 RPS2 RPS20 RPS21 RPS24 RPS26 RPS27A RPS3 RPS5 RPS6 RPS6KB2 RPS7 RPS8 RPS9 RPSA RRM2B RRN3 RRP12 RRP36 RRP8 RRS1 RSF1 RSL24D1 RSRC1 RSRC2 RTCB RTEL1 RTF1 RTN4RL1 RTRAF RUBCNL RUFY1 RUVBL1 RWDD2B RXRA RYR1 SAC3D1 SACM1L SAFB2 SAMD10 SAR1A SART1 SART3 SASS6 SBK1 SBNO1 SCAI SCAP SCCPDH SCD SCFD1 SCFD2 SCIN SCNM1 SCYL3 SDHAF2 SDHD SEC11C SEC24A SEC61A2 SEH1L SEL1L3 SELENOH SELENOI SELENOW SEMA3E SENP7 SENP8 SEPSECS SERINC3 SESN3 SET SETBP1 SETD4 SETD5 SETX SF3A2 SF3A3 SF3B3 SF3B4 SFI1 SFMBT1 SFN SFSWAP SFT2D3 SFXN1 SGCE SGO1 SH2B1 SH2B3 SH3BP5 SH3PXD2A SHC1 SHMT1 SHMT2 SIAH1 SIL1 SINHCAF SIRT3 SIT1 SKA2 SKP1 SLAIN1 SLAMF1 SLAMF6 SLC12A4 SLC12A6 SLC15A2 SLC17A9 SLC18A2 SLC19A1 SLC1A5 SLC20A2 SLC25A12 SLC25A16 SLC25A17 SLC25A23 SLC25A43 SLC25A5 SLC25A51 SLC25A53 SLC29A1 SLC2A9 SLC30A2 SLC30A5 SLC31A1 SLC31A2 SLC35B4 SLC35E3 SLC37A1 SLC38A7 SLC38A9 SLC39A3 SLC39A6 SLC39A9 SLC43A3 SLC45A3 SLC4A1AP SLC4A4 SLC50A1 SLC52A2 SLC60A1 SLC68A1 SLC6A12 SLC6A13 SLC6A4 SLC7A4 SLC7A5 SLC7A6 SLCO4A1 SLF1 SLU7 SMAD2 SMAD5 SMAGP SMARCA1 SMARCB1 SMARCD1 SMARCE1 SMC1A SMC2 SMC4 SMC5 SMC6 SMCO4 SMG6 SMG8 SMIM10L1 SMIM14 SMIM8 SMN1 SMPD1 SMPD4 SMUG1 SMURF2 SNAP29 SNAPC3 SNN SNRNP200 SNRNP35 SNRPA SNRPD3 SNRPE SNRPG SNW1 SNX25 SNX30 SOAT2 SOCS1 SOCS2 SOD2 SORCS2 SP110 SP140 SPAG1 SPDL1 SPIB SPICE1 SPIDR SPIN1 SPIRE1 SPN SPNS1 SPPL2B SPRED2 SPRED3 SPRYD7 SPTBN1 SRCAP SREBF2 SRFBP1 SRP19 SRP9 SRPRB SRSF4 SRSF6 SSH1 SSH3 SSPN ST3GAL2 ST3GAL5 ST6GALNAC3 ST7 ST8SIA6 STAC2 STAG1 STAP1 STAR STARD10 STAT4 STIM1 STK11IP STK17B STK35 STK38 STMN1 STOML1 STRAP STRBP STRN4 STT3B STX17 SUB1 SUCLG1 SUCO SUFU SUGP2 SUMO2 SUPT7L SURF1 SURF2 SWAP70 SWI5 SWT1 SYCE2 SYCP3 SYF2 SYNRG SYTL1 SYTL2 SYTL3 SYVN1 TACC3 TADA2A TADA3 TAF11 TAF1C TAGAP TAL1 TAMM41 TANGO6 TARDBP TARS1 TASOR2 TATDN3 TBC1D10C TBC1D12 TBC1D17 TBC1D2 TBC1D20 TBC1D31 TBL1X TBL2 TBL3 TBP TCEA2 TCEAL9 TCEANC TCF3 TCF4 TCOF1 TDRD3 TEF TEN1 TEPSIN TERF1 TESC TESK2 TESPA1 TEX2 TEX30 TFAP4 TFB2M TGFBR3 THADA THAP1 THAP12 THAP3 THEM4 THEM6 THG1L THOC7 THOP1 THRAP3 THUMPD1 THUMPD3 THYN1 TIA1 TIAM2 TIGAR TIMM10 TIMM17B TIPE1 TIPIN TLCD2 TLK2 TLR1 TMC6 TMEM106C TMEM128 TMEM138 TMEM158 TMEM163 TMEM184C TMEM185A TMEM201 TMEM218 TMEM219 TMEM230 TMEM238 TMEM243 TMEM245 TMEM248 TMEM255A TMEM39A TMEM42 TMEM64 TMEM67 TMEM87B TMEM9 TMEM97 TMOD3 TMTC4 TMUB2 TMX1 TNFRSF12A TNFRSF13B TNFRSF13C TNRC6B TOB2 TOMM20 TOMM34 TOMM40L TOMM70 TOPORS TOX2 TP53 TPCN1 TPGS2 TPH1 TPM1 TPRA1 TPSAB1 TPSB2 TPSG1 TPX2 TRADD TRAF3IP3 TRAK2 TRAP1 TRAPPC12 TRAPPC2 TRAPPC2L TRAPPC5 TRIB2 TRIM11 TRIM24 TRIM26 TRIM27 TRIM33 TRIM37 TRIM44 TRIM59 TRIM65 TRIM7 TRIP11 TRIR TRMT1 TRMT10A TRMT10B TRMT112 TRMT1L TRMT61A TRNAU1AP TROAP TRPM4 TRRAP TRUB2 TSC1 TSC2 TSNAX TSPAN17 TSPAN2 TSPAN32 TSPAN4 TSR2 TSTD2 TTC1 TTC19 TTC21B TTC28 TTC3 TTC33 TTC38 TTC7B TTC9C TTF2 TTI2 TTL TTLL12 TTYH2 TUBA4A TUBB2B TUBB4B TUBD1 TUBG1 TUBGCP2 TUBGCP5 TUBGCP6 TUFT1 TUT4 TWSG1 TXNDC12 TXNDC16 TXNDC5 TXNL4A TYW2 TZMP1 U2SURP UBA1 UBA2 UBA5 UBA52 UBA6 UBALD1 UBAP2 UBE2A UBE2D1 UBE2E2 UBE2G1 UBE2V1 UBE2V2 UBQLN4 UBR2 UBTF UBXN2B UBXN6 UBXN7 UCHL3 UEVLD UHMK1 UHRF2 UIMC1 ULK3 ULK4 UMPS UNC45A UPB1 UPF3B UQCRC1 UQCRC2 URB1 URM1 UROD USE1 USF1 USP1 USP11 USP16 USP2 USP20 USP24 USP28 USP31 USP38 USP4 USP40 USP42 USP50 USP6NL UTP11 UTP15 UTP25 UTP4 UXT VAMP2 VARS1 VARS2 VAV2 VCL VEGFB VEZF1 VEZT VIRMA VMA12 VMA21 VMAC VPS13A VPS16 VPS33A VPS33B VPS39 VPS51 VWA5A WAC WARS1 WARS2 WDFY1 WDFY4 WDR24 WDR3 WDR43 WDR46 WDR47 WDR55 WDR6 WDR70 WDR75 WDR76 WDR77 WDR83 WDR90 WHRN WIPI1 WRAP73 WRNIP1 WWC2 XAB2 XKRX XPA XPO4 XPOT XRCC6 XRN2 XTBD1 YAF2 YARS1 YIF1A YIPF1 YOD1 YPEL2 YRDC YWHAB ZBTB1 ZBTB10 ZBTB11 ZBTB20 ZBTB22 ZBTB26 ZBTB32 ZBTB37 ZBTB38 ZBTB4 ZBTB49 ZC3H12C ZC3HAV1L ZCCHC14 ZCCHC8 ZCWPW1 ZDHHC16 ZDHHC23 ZDHHC24 ZDHHC4 ZEB1 ZFAND6 ZFP1 ZFP64 ZFPM1 ZFTRAF1 ZFYVE1 ZFYVE21 ZFYVE28 ZGPAT ZHX1 ZHX2 ZKSCAN7 ZMAT3 ZMAT5 ZMIZ2 ZMYM4 ZMYM5 ZMYND11 ZMYND19 ZNF148 ZNF318 ZNF431 ZNF445 ZNF496 ZNHIT2 ZNHIT3 ZNHIT6 ZRANB2 ZRANB3 ZSCAN29 ZSWIM7 ZSWIM8 ZW10 ZXDB ZXDC
